Paper: PMC5553868
Gene lists read by software from the paper's tables and supplementary files (Rummagene). Names were converted to human gene symbols, whatever the organism studied; row order is not kept.

Column: 12864_2017_4006_MOESM1_ESM.docx-1-Common_Genes
Genes (46): NRIP3, SOWAHC, TNFSF14, NCOA7, IL27RA, NCF1, PARP4, TBC1D2, PAPSS1, CEP135, CLCF1, RRAGD, CEBPB, ST3GAL5, TBC1D9, CXCL11, ADGRE1, SPRY2, EVL, IFNB1, RBCK1, EDN1, SLFN12, HMOX1, CD40, TENT5A, TNFSF13B, IL12B, TBC1D7, LGALS9, RGCC, PCID2, NOP16, CCR1, SCARB2, HCAR2, SP140, PLCXD1, HAVCR2, ATP6V0A1, STK26, DHRS9, PELI1, TRAFD1, KLHL21, ENC1

Column: 12864_2017_4006_MOESM1_ESM.docx-1-Unique_to_single_classifiers
Genes (25): TAGAP, SRXN1, PPFIBP2, PHACTR1, HACD3, ANTXR2, CRYGS, SATB1, GLIPR2, TTC14, WDFY2, GNPDA1, BATF3, ACADVL, PPIF, TRIM21, IVNS1ABP, ANAPC4, AGAP3, RGS1, CCL8, RIN2, MGAT2, CD86, UBASH3B

Column: 12864_2017_4006_MOESM1_ESM.docx-1-Unique_to_combined_classifiers
Genes (41): GPAT3, FAM111A, ARHGEF3, GLA, TGFBI, DGLUCY, CMTM7, APOBEC3A, ANKIB1, KLF4, RTP4, ADA, BCAR3, TNFSF15, ATP6V1D, SLC16A3, CHST12, CXXC5, CH25H, NSMAF, PRKAG2, CALU, UBA7, FXYD6, EGR2, SDSL, TNFRSF14, TMEM106A, TNFSF10, TRMT5, DPYSL3, DDX60L, BLVRA, EMP1, RNF144B, SLC7A7, HK2, TMEM243, TLR7, SPP1, RHOU

Column: 12864_2017_4006_MOESM1_ESM.docx-2-Gene_symbol; 12864_2017_Article_4006.nxml--Gene
Caption: five datasets. From our biomarker list, 19 met this criterion and, out of these, 1**2**  Single and combined classifier gene listsGLAEGR2BCAR3SDSLRNF144BADABLVRATNFSF15
Genes (19): SOWAHC, RNF144B, BLVRA, EGR2, BCAR3, CCR1, DHRS9, HMOX1, SPRY2, EDN1, ADA, SCARB2, PAPSS1, RRAGD, TNFSF15, TNFSF14, TBC1D7, SDSL, GLA
